Paper: PMC11881402
Gene lists read by software from the paper's tables and supplementary files (Rummagene). Names were converted to human gene symbols, whatever the organism studied; row order is not kept.

Column: 13148_2025_Article_1843.nxml-Table_3-Unnamed_0; 13148_2025_1843_MOESM1_ESM.docx-3-Unnamed_0; 13148_2025_1843_MOESM1_ESM.docx-4-Unnamed_0; 13148_2025_1843_MOESM1_ESM.docx-5-Unnamed_0; 13148_2025_1843_MOESM1_ESM.docx-6-Unnamed_0
Genes (14): IGFBP4, S100A12, PIGR, LY9, TGFA, STC1, MMP9, NCAM1, WFIKKN2, OSM, PREP, SEMA3E, THBS2, RARRES2

Column: 13148_2025_1843_MOESM1_ESM.docx-2-Model_1; 13148_2025_1843_MOESM1_ESM.docx-2-Model_2
Genes (93): SLITRK5, FCGR3B, MPO, GHR, CCL21, ICAM5, EZR, NOTCH1, GNLY, MRC2, LTB, PREP, THBS2, IGFBP4, STC1, SIGLEC1, MIA, CD5L, SPOCK2, NMNAT1, S100A9, FGF21, SELE, SHBG, SMPD1, EDA, VEGFA, LGALS3BP, TGFA, CCL11, LY9, ADAMTS13, TPSB2, SERPINA3, IGFBP1, IL19, MSTN, MMP12, CCL18, CD209, ADIPOQ, ENPP7, S100A12, TNFRSF17, F7, PRSS2, NCAM1, CRP, FCER2, RARRES2, OMD, CD48, CCL17, SEMA3E, ACVRL1, IDUA, CD6, B2M, WFIKKN2, BMP1, MMP9, CRTAM, AFM, LGALS4, HGFAC, CCL22, LTF, OSM, MMP2, CXCL9, VCAM1, INSR, TPO, HGF, PIGR, TNFRSF1B, RETN, CSF3, ESM1, FCRL2, CNTN4, C9, SELL, CD163, SERPIND1, C5, MME, ACY1, PAPPA, CCL25, CHIT1, BCAM, GP1BA
